Paper: PMC5995225
Source: Rummagene, which extracts columns of genes from supplementary tables. Genes are given as human symbols even where the study used another organism, and not in the table's order.

Column: oncotarget-09-25842-s002.docx-0-Symbols
Caption: like Aurora A, PLK4 and PLK1 compared to the DMSO control (Supplementary Figure 3A, **Supplementary Table 1**)
Genes (346): BMP2K, MOB3C, SH3KBP1, MAPK3, MOB3B, RPS6KA5, CNKSR2, PLK4, PSKH1, MARK3, MOB4, PI4K2A, PMVK, DYRK1A, RIOK1, CALM3, FLT3LG, MAP3K20, MAP4K5, MLKL, CDK4, NEK1, MOB1B, CLK1, RYK, STK35, NUAK1, PIK3R1, NEK11, PLAU, GRK5, PXK, CDK7, MARK1, GLYCTK, SIK1, GAK, CAMKV, PIP5K1C, PICK1, PLK2, ULK2, PFKM, PRKX, CDK6, RIOK2, DCK, MERTK, MKNK1, PANK3, TSSK6, MYLK, TEK, MAP3K11, MAP3K6, STK38L, IKBKG, MAPK13, CDK5R2, PRKAB1, CDK18, STK10, GALK2, CDK20, PFKP, EEF2K, DGKE, STK32C, WNK2, MAP3K2, TYK2, LRGUK, PDXK, MAPK6, PRKCSH, AKAP3, MAPKAP1, PRKD1, CKS2, SRMS, PLK3, PRKAR1A, ROCK1, NLK, PTK7, CDK5R1, PIK3R5, PIP5K1A, THAP12, SKP1, PTK2, MAPK11, SYK, HIPK2, MAPK8IP1, PDPK1, SPHK1, CDK2AP1, NUAK2, MAP3K7, COQ8B, BCKDK, GIT2, RIOK3, NAGK, CDK2, ETNK1, BMPR2, MYLK4, IBTK, CIT, TPK1, CDKN2A, AKAP8L, MAP4K4, PACSIN3, SIK3, PRKAG1, STRADA, CLK4, TIE1, PIK3C3, LIMK1, GSK3B, PIK3R2, WNK3, HK2, ADCK5, JAK1, PRKCZ, BLK, TSSK4, PANK4, PRKAG2, PFKFB4, MAPK8, MAPK12, GRK3, ITPK1, DGUOK, JAKMIP2, CDC42BPB, AK4, DYRK3, TTK, CDKL3, PIK3CG, STK38, CAVIN3, CSNK2A3, MAPK8IP2, IRAK3, PINK1, SNRK, CSNK2B, DAPK2, MAP3K10, CSNK1A1, NME7, AK5, STK24, SBK1, HGS, CILK1, PRKAA1, NEK6, TLK2, MAP3K8, CAMK1D, ULK1, RIPK2, PAK4, STK17B, PFKFB3, CASK, CDKN2D, CSNK1G3, PKN3, MAP2K4, AKAP5, CSK, TESK1, NEK2, PIP5K1B, RPS6KA3, ROCK2, CSNK1G1, EIF2AK1, MAP2K1, STK33, PKMYT1, AKAP1, AURKA, STK11IP, AK2, AXL, MAP2K6, MASTL, PACSIN2, NTRK3, ABL1, ROR1, PTK2B, DCAKD, CSNK2A1, FASTKD3, NUCKS1, DGKD, PRKCH, PASK, PDK4, RPS6KC1, MAPKAPK3, ITK, PANK1, FN3KRP, PRKCA, PAK6, PSTK, ALPK3, FASTKD2, GKAP1, MAP3K4, SLK, STK25, CDC42BPA, DYRK4, IRAK1, NADK, AK3, DCLK1, CDK17, PLK5, CKS1B, BRSK2, CLK3, KDR, PFKFB2, CALM1, PI4KA, UHMK1, CMPK1, IPPK, IRAK2, DSTYK, PLK1, AURKB, SGK1, GRK4, STK26, CKB, MAPKAPK2, LCK, MAP4K2, AKAP8, GK, CDKN3, SRPK1, TK1, PDK1, HIPK4, PIK3R3, PRKACB, MAST4, RPS6KA4, GNE, STK36, PACSIN1, CDK12, MELK, CDKN2C, MYLK2, PIP4K2B, TSSK2, PI4K2B, WHR1, EIF2AK4, PFKL, DAPK3, PIK3CD, PIP4K2A, NAXD, DGKK, DOK1, PRKG2, MAPK1, PRKACG, MARK2, FASTK, RBKS, MAP2K3, ILK, RPS6KA2, RIPK1, IP6K2, DYRK2, SMG1, PIK3C2A, LIMK2, TTBK2, AKAP13, AGK, TAOK1, TBK1, MVK, PRKCQ, FASTKD5, STRADB, CSNK1E, ADCK2, DTYMK, PAK2, CAMK2N1, RSKR, CDK2AP2, SKP2, CHKA, NEK5, LAMTOR3, STK17A, CDKN2B, AKAP10, RPS6KB1, STK3, PIP4K2C, AKAP11, WDR83, CDKN1A, DGKG, CINP, CDKN1B, CSNK1D, HKDC1, RIPK4, MAPKAPK5, SPHK2, AKAP12, ALK, GUK1, MAP4K3, PKN2, CDK10, TXK, PDK3, NME5, HCK
